Paper: PMC4335137
Gene lists read by software from the paper's tables and supplementary files (Rummagene). Names were converted to human gene symbols, whatever the organism studied; row order is not kept.

Column: pjab-90-405.nxml--Gene
Caption: and a number of genes/loci associated with the OPLL susceptibility have been reported (Table **1**)  Previously reported OPLL susceptibility genes and their association in GWAS*ReportIL-1βRXRBCOL11A2RUNX2ENPP1 (NPPS)ESR1IL-15RAGDF2 (BMP9)VDRTGFB3TGFB1BMP2COL6A1
Genes (11): BMP2, COL11A2, COL6A1, ENPP1, ESR1, GDF2, RUNX2, RXRB, TGFB1, TGFB3, VDR
